Paper: PMC10034371
Source: Rummagene, which extracts columns of genes from supplementary tables. Genes are given as human symbols even where the study used another organism, and not in the table's order.

Column: fnmol-16-1130922.nxml--Selenoprotein
Caption: method of antioxidant activity. A summary of selenoproteins and their functions are included in **Table 1**  Twenty-Five selenoproteins along with expression in brain and blood and major functions in brainGPX1GPX1 variant potentially associated with ASD in one caseGPX2GPX3GPX4GPX6Trx1Trx2Trx3DIO1DIO2Regulation of ER homeostasisDIO3SELENOHSELENOKMay play a role in neuronal synaptic transmissionSELENOMSELENONRegulation of Ca2+ flux and protein foldingSELENOOSELENOPSELENORSELENOSSELENOTSELENOVSELENOWSELENOI/EPT1SELENOFSEPHS2
Genes (21): GPX2, DIO2, GPX4, GPX6, DIO3, SELENOV, SELENOK, SELENOT, MSRB1, SELENOM, DIO1, SELENOP, GPX1, SELENOF, SELENOW, SELENOO, SELENOS, GPX3, SEPHS2, SELENON, SELENOH
